Paper: PMC11932336
Gene lists read by software from the paper's tables and supplementary files (Rummagene). Names were converted to human gene symbols, whatever the organism studied; row order is not kept.

Column: table_s1_rraf010.docx-0-Table_S1_The_proteins_significantly_upregulation_and_downregulation_in_radon-exposure_A549_cells_1
Genes (29): ATP6V1B1, CDK2, STAU2, FBXO2, INA, TBC1D4, PC, ARF3, AGFG2, STEAP3, LYRM7, GLUL, ATXN3, AGO1, OGFR, IRF9, LRRFIP2, FHL1, CD70, DNHD1, INPP4B, DDB2, DAPK1, AKR1B1, CDA, GLS, TAX1BP3, GFPT2, CAVIN3

Column: table_s1_rraf010.docx-1-RABIF
Genes (29): AKR1C3, ABCF3, ADK, FGF2, LTAP1, ARHGAP18, LTV1, ANXA3, AK1, TPD52L1, WDR81, LUZP1, RAPH1, SETD7, ARFIP1, PRDX1, AAK1, UBA5, SH3KBP1, DUSP3, DPYSL4, ABTB3, MIF, NEU1, HEATR5A, VAC14, AIDA, DPYSL2, HSPA2

Column: table_s1_rraf010.docx-2-AP1S1
Genes (30): UCHL3, PIP4K2C, PKM, NEK9, GALM, CES1, ARIH1, ISYNA1, GMPPA, VASP, KIFBP, PPM1A, IRGQ, CAPN2, DNAJB4, PGP, EEF1B2, SNX1, CHMP4A, GGPS1, CRIP2, ME1, BOLA2B, NDRG3, TTC1, CTPS1, BKGD, PPP1R12A, DUSP12, CSNK2A2

Column: table_s1_rraf010.docx-3-DNAJB1
Genes (29): RPE, TOMM34, HMBS, PPME1, TRMT6, PPID, PPA1, TKFC, PLIN3, PITPNB, VAT1, LUC7L, GDI1, USP15, CCDC124, TXNL1, PPP2R5E, ACAT2, PPIA, CIAO2B, NRBP1, ATIC, SNAP25, SELENBP1, SGTA, LPP, PGAM1, PDLIM1, SNX8

Column: table_s1_rraf010.docx-4-PNPLA6
Genes (31): ILK, BAG6, KIF2A, SPR, IGBP1, PPP1R12C, REXO2, SKP1, CASK, FASN, PLS3, HSPB1, CCT4, UBE2O, SMS, ZC3H15, GSPT1, ALDH1B1, AHCY, COPS8, AIP, ADSL, OTUB1, ABCF1, UGDH, USP14, TNS3, PSMC3, AHNAK2, PYCR3, PRDX5

Column: table_s1_rraf010.docx-5-ACLY
Genes (28): TMEM256, GABRB3, NAP1L1, QARS1, LRRC47, DNAJC17, SEC23A, DNAJA1, PPP2R1A, ANKHD1, GCN1, UFD1, PSMD4, SEC31A, GPI, ATP6V1A, GUSB, DHX30, HK1, MARS1, PPM1G, ATP6V1E1, CNEP1R1, ACACA, SEPTIN2, COPS3, ALDH9A1, UNC93B1

Column: table_s1_rraf010.docx-6-NOP53
Genes (31): NFU1, SCARB1, LSM6, CTSC, ALDH3B1, CTNNB1, CPS1, A2M, TMX4, NECTIN2, DCTN3, TMPO, RBM10, TPM1, TBL3, LBR, CREG1, CEBPB, HMG20A, CLDN2, SEC63, WDR26, LMNB1, CCNY, SURF6, CISD3, SERPINE2, SLC12A2, ALDH1L2, BSG, ECI1

Column: table_s1_rraf010.docx-7-NOC2L
Genes (29): TMX3, NTHL1, NRP1, DPP7, PRPF38A, GLRX5, ERO1A, NUP54, H1-10, CANX, GAR1, NPM1, PRPF19, FTL, NHP2, HLA-A, PCK2, NOLC1, NONO, MRPL14, RBBP5, DNAJC3, SHMT2, MATR3, SF3A3, WDR18, LMNB2, CD81, ACP2

Column: table_s1_rraf010.docx-8-FKBP10
Genes (25): IGF2BP3, AUP1, RCC1, PIGK, TOP1, HEXA, PHB2, GAA, SPCS2, GNAI2, TBL2, HNRNPL, MRPS11, MRTO4, LONP1, SSR4, ATP2A2, ARSL, SIN3A, PHB1, OS9, SNU13, TJP1, IGF2R, HDAC2

Column: table_s1_rraf010.docx-9-ITGA3
Genes (26): SNRPB, RRAS, RCC2, TPR, HEXB, RBM27, ACOX1, FLOT1, ALDH2, RAB5C, CD109, ACO2, FUBP3, SLC25A24, PALS2, ITGAV, EIF4A3, DSG2, AP2A2, DDX42, TECR, RBBP4, MRPL47, PUM3, SF3A1, ISOC2
